Paper: PMC8493414
Source: Rummagene, which extracts columns of genes from supplementary tables. Genes are given as human symbols even where the study used another organism, and not in the table's order.

Column: fphar-12-725953.nxml--Protein_ID; DataSheet1.doc-8-Table_S8_Differentially_expressed_proteins_of_serum_pg_ml
Caption: OPG and VEGF in serum of the OVA + TMDCD group were significantly down-regulated (**Table 3**)  Effect of TMDCD on relative expression of differential expressed proteins in serum of OVA-challenged mice (n = 4-5 mice/group)OPGFractalkineTryptase εIL-25CCL19MCP-1OX40LAxlCCL22CD30G-CSFVEGFE-selectinOPNCCL5P-selectinGas6TSLP
Genes (11): CCL19 CCL2 CCL22 CCL5 SELE SELP SPP1 TNFRSF11B TNFRSF8 TSLP VEGFA
